Paper: PMC9468710
Gene lists read by software from the paper's tables and supplementary files (Rummagene). Names were converted to human gene symbols, whatever the organism studied; row order is not kept.

Column: Table2.XLSX-Sheet1-Supplementary_Table_2
Caption: Click here for additional data file
Genes (2122): AADAT AAGAB AAK1 AANAT ABCB1 ABCB11 ABCB4 ABCB7 ABCC2 ABCC3 ABCC8 ABCC9 ABHD11 ABHD14A ABL1 ACADL ACAT1 ACBD4 ACE ACHE ACTA1 ACTL6A ACTL6B ACTL8 ACTR1A ACTR3 ACTR3C ADA ADAM10 ADAMTS12 ADAMTS14 ADAMTS2 ADAP1 ADARB1 ADCK5 ADCYAP1 ADD1 ADGRL3 ADH1A ADH1C ADI1 ADIPOQ ADK ADM ADNP ADO ADORA1 ADORA2A ADPGK ADPRH ADRA1A ADRA1B ADRA1D ADRA2A ADRA2B ADRA2C ADRB1 ADRB2 AFF2 AFF3 AFF4 AFP AGA AGAP1 AGFG1 AGO2 AGRN AGT AHCY AHDC1 AHR AHRR AIF1 AIFM1 AIFM2 AIMP1 AIP AK5 AKR1A1 AKT1 ALAD ALAS1 ALAS2 ALB ALDH1L1 ALDH2 ALDH4A1 ALDH7A1 ALDH9A1 ALG1 ALKBH4 ALKBH8 ALMS1 ALPK2 ALPP ALS2CL AMD1 AMH AMT ANK3 ANKK1 ANKMY1 ANKRD17 ANKRD52 ANKRD60 ANKS1A ANKS1B ANO6 ANO8 ANXA10 AP1G1 AP3B2 APBB2 APOA1 APOB APOE APOH APOL1 APP AQP1 AQP4 ARAP1 ARAP3 ARB2A ARCN1 ARFGAP1 ARFRP1 ARG1 ARHGAP10 ARHGEF10L ARHGEF6 ARHGEF9 ARIH2 ARL3 ARMC12 ARNT2 ARRB2 ARSG ARX AS3MT ASCC3 ASCL1 ASH1L ASL ASMT ASPA ASS1 ASXL1 ASXL3 ATAD1 ATAD3A ATF4 ATF6 ATG7 ATN1 ATP10A ATP12A ATP13A2 ATP1A2 ATP2B2 ATP4A ATP6V1A ATP7B ATP8B1 ATXN1 ATXN10 ATXN2 ATXN3 ATXN7 AUTS2 AVP AVPR1B B2M B3GALNT2 B3GAT1 B3GAT3 BACE1 BAIAP2 BAK1 BAP1 BATF BAX BAZ1B BAZ2A BAZ2B BCAS3 BCHE BCL11A BCL11B BCL2 BCL2A1 BCL7A BCL7B BCL7C BCORL1 BDNF BECN1 BEGAIN BHLHE41 BICD2 BICRA BICRAL BLTP3A BMAL1 BMP15 BMP2 BPTF BRAF BRAT1 BRCA1 BRCA2 BRD4 BRINP3 BRPF3 BRSK2 BSCL2 BSDC1 BSND BTBD9 BTC BTK BUD23 BYSL C12orf57 C15orf61 C1S C20orf204 C2CD2 C2CD3 C3 C3orf62 C3orf70 C4A C8B C9orf72 CA10 CA2 CABP4 CACNA1A CACNA1B CACNA1C CACNA1D CACNA1I CACNA2D3 CACNG2 CACNG5 CADPS2 CALB1 CALB2 CALCA CALN1 CALY CAMK2A CAMK2B CAMK2G CARD16 CARS1 CASK CASP1 CASP12 CASP3 CASP6 CASP8 CASR CAT CBARP CC2D1A CCAR1 CCDC106 CCDC12 CCDC148 CCDC160 CCDC167 CCDC186 CCDC32 CCDC47 CCDC68 CCDC91 CCK CCKAR CCL2 CCL5 CCND1 CCR6 CCSER1 CCT5 CCT7 CD14 CD200R1 CD200R1L CD226 CD274 CD276 CD302 CD34 CD4 CD40 CD40LG CD59 CD79A CDH13 CDH15 CDH2 CDH8 CDK20 CDK5RAP1 CDK5RAP3 CDKL5 CDKN1C CDKN2A CDON CELA3B CENPO CEP152 CEP57 CERT1 CES1 CFDP1 CFH CFHR1 CFHR2 CFI CFL1 CFTR CGAS CGB3 CHAF1B CHAMP1 CHAT CHCHD3 CHD2 CHD4 CHD8 CHERP CHGA CHI3L1 CHKB CHLSN CHMP2B CHMP7 CHRFAM7A CHRM1 CHRNA2 CHRNA4 CHRNA7 CHRNB2 CIC CIMIP1 CIMIP2A CISD2 CITED2 CKB CLCN3 CLCNKA CLCNKB CLDN11 CLDN16 CLDN3 CLDN4 CLIP1 CLIP2 CLK3 CLN5 CLOCK CLPB CLSTN3 CLTC CLU CNIH2 CNKSR2 CNNM2 CNOT1 CNOT3 CNR1 CNTF CNTFR CNTN5 CNTNAP2 COA8 COG2 COG5 COL13A1 COL23A1 COL3A1 COLQ COMT COPS7A COPZ2 COQ2 CORIN COX19 COXFA4 CPE CPLX2 CPO CPOX CPPED1 CPQ CPS1 CPT1B CR2 CRADD CRBN CREB1 CREBBP CRH CRHR1 CRHR2 CRIPTO CRP CRX CRY1 CRY2 CRYZL2P-SEC16B CSF3R CSGALNACT2 CSMD3 CSNK1D CSNK1E CSNK2B CST3 CTCF CTDSP2 CTNNB1 CTNND2 CTPS1 CTSD CTSH CTSK CTSL CUL9 CUX1 CXCL10 CXCL13 CXCL8 CXXC4 CYB561 CYB561D2 CYFIP1 CYLC1 CYLD CYP11A1 CYP17A1 CYP19A1 CYP1A1 CYP1A2 CYP24A1 CYP27B1 CYP2A6 CYP2B6 CYP2C19 CYP2D6 CYP2E1 CYP2W1 CYP3A4 CYP51A1 DAB1 DACT1 DAG1 DAOA DAP DAXX DAZL DBF4B DBH DCAKD DCC DCDC2 DCLK1 DCPS DCTN1 DCTN2 DDB1 DDC DDHD1 DDIT3 DDR1 DDX21 DDX50 DDX6 DEAF1 DEF6 DELE1 DEPDC5 DFFB DGCR8 DGKI DHCR7 DHX30 DHX58 DIAPH3 DIO2 DIS3L DISP1 DKK1 DLG2 DLG4 DLGAP1 DLK1 DLL1 DMAC1 DMPK DMXL2 DNA2 DNAH11 DNAH8 DNAJB1 DNAJB2 DNAJC1 DNAJC13 DNAJC30 DNAJC6 DNMT1 DNMT3B DOCK3 DOCK8 DOK6 DOK7 DPH1 DPYS DPYSL5 DRD1 DRD2 DRD3 DRD4 DRD5 DSG1 DUOX2 DUS3L DUSP29 DYNC1H1 DYNLL1 DYRK1A DZANK1 EBF1 EBF3 EDARADD EDC3 EDN1 EDNRA EDNRB EEF1A2 EEF1AKMT3 EFCAB13 EFEMP2 EFNA5 EFNB2 EFTUD2 EHD3 EHMT1 EIF2AK2 EIF2AK3 EIF2S1 EIF4E3 EIF4G1 EIF4H EIPR1 ELAVL2 ELK3 ELN ELP1 EMC10 EMG1 EML1 ENO2 ENPP2 ENPP6 EP300 EPB41L1 EPG5 EPM2A EPO ERBB2 ERBB4 ERCC4 ERCC6 ERCC8 ERI3 ERP29 ESR1 ESR2 ETAA1 ETV1 EXD3 EXOC2 EXOC6B EYA1 EYA3 EZR F2 F2RL1 F3 FAAH FADS1 FADS2 FAM180B FAM222B FAM241B FAM50B FAN1 FANCE FANCL FARS2 FASTKD2 FBLN5 FBN1 FBP1 FBRS FBXL17 FBXL3 FBXO15 FBXO31 FBXO33 FBXO41 FBXO7 FBXW11 FCHSD2 FDFT1 FECH FEN1 FERMT2 FERRY3 FES FGD1 FGD4 FGF12 FGF2 FGF8 FGFR1 FGFR2 FGFR3 FHIT FIBCD1 FIP1L1 FIZ1 FKBP10 FKBP5 FKBP6 FKRP FKTN FLCN FLII FLNC FLT1 FLVCR1 FLVCR2 FMN2 FMNL1 FMR1 FOLH1 FOS FOXC2 FOXE1 FOXF1 FOXG1 FOXH1 FOXL2 FOXO3 FOXP1 FOXP2 FPGT-TNNI3K FPR2 FREM3 FRMD4B FRRS1L FRS3 FSHR FTL FURIN FXN FXR1 FXR2 FXYD2 FYN FZD9 GABBR2 GABRA1 GABRA2 GABRA3 GABRA4 GABRA5 GABRA6 GABRB2 GABRB3 GABRD GABRG2 GAD1 GAL GALE GALNS GALNT17 GALNT2 GALP GALT GAPDH GARIN4 GAS1 GASK1A GAST GATAD2B GBA1 GCG GCH1 GCK GDAP1 GDF3 GDF9 GDI1 GDNF GFAP GFM1 GFOD1 GGT1 GH1 GHR GHRH GHRL GIGYF2 GIPR GIT1 GJB1 GLI2 GLIS3 GLO1 GLP1R GLRA1 GLRB GLUD2 GMEB2 GMPPB GNAI2 GNAI3 GNAL GNAO1 GNAT1 GNB2 GNB3 GNB5 GNE GNPTAB GNRH1 GNS GOLGA6A GOLGB1 GOLPH3L GPATCH8 GPBAR1 GPC3 GPC6 GPHN GPR101 GPR137B GPR139 GPR146 GPR162 GPR22 GPR50 GPRC5B GPT GRIA1 GRIA3 GRIA4 GRID2 GRIK1 GRIK2 GRIK3 GRIK4 GRIN1 GRIN2A GRIN2B GRM1 GRM2 GRM3 GRM4 GRM5 GRM7 GRM8 GRN GSK3B GSN GSR GTF2I GTF2IRD1 GTF2IRD2 GTF2IRD2B GTPBP8 GUCA1B GUSB GZMM H2AC18 HAAO HACD1 HACE1 HAP1 HAPLN1 HAPSTR1 HBA1 HBP1 HCRT HCRTR1 HCRTR2 HDAC1 HDAC3 HDAC4 HDAC8 HDAC9 HDC HEMK1 HEPHL1 HERC2 HESX1 HEXIM1 HEXIM2 HGFAC HGSNAT HHLA2 HIBCH HIF1A HIGD1A HIP1 HIPK3 HIVEP1 HIVEP2 HK1 HLA-B HLA-DPB1 HLA-DQB1 HLA-DRB1 HLA-G HMBS HMGA2 HMGCL HMGCR HMOX1 HNF1A HNMT HNRNPA1L3 HNRNPK HOXB1 HOXB2 HOXB3 HOXB5 HOXB9 HP HPDL HPR HPX HRAS HRH1 HRH2 HRH3 HS2ST1 HS6ST1 HS6ST3 HSD3B7 HSF1 HSP90AA1 HSP90B1 HSPA4 HSPA5 HSPA8 HSPB8 HSPD1 HTR1A HTR1B HTR1D HTR1E HTR1F HTR2A HTR2C HTR3A HTR3B HTR4 HTR5A HTR6 HTR7 HTRA2 HTT HUWE1 HYAL1 HYAL2 HYAL3 IAPP ICA1 ICAM1 IDS IDUA IFNA1 IFNA2 IFNB1 IFNG IFNGR1 IFRD2 IFT54 IFT57 IGF1 IGF2 IGF2BP1 IGFBP3 IGHMBP2 IGLON5 IHO1 IL10 IL10RA IL12A IL12B IL12RB1 IL13 IL16 IL17A IL17RA IL18 IL1A IL1B IL1R1 IL1RAP IL1RAPL2 IL2 IL31 IL5RA IL6 IL9 IMMP2L INHA INHBE INKA1 INS INSM1 INSM2 INSYN1 INTS6L IP6K3 IQCJ-SCHIP1 IQCM IQSEC1 IQSEC2 IRF3 IRF4 IRF5 IRF7 IRF8 ISL1 ITGA7 ITPR1 ITPR3 JAK2 JARID2 JMJD8 JPH3 KALRN KANSL1 KANSL1L KAT2B KAT5 KAT6A KAT8 KCNA1 KCNA4 KCNA5 KCNB2 KCNIP1 KCNIP4 KCNJ1 KCNJ10 KCNJ16 KCNJ6 KCNMA1 KCNMB2 KCNQ5 KCNT1 KCTD10 KCTD7 KDM4B KDM5B KHDRBS1 KIAA0319 KIF11 KIF15 KIF1A KIF20B KIF2A KIF5B KIRREL3 KLF15 KLF7 KLHDC8B KLHL3 KLK3 KMO KMT2A KMT2E KMT5A KRIT1 KSR2 KTN1 L3MBTL4 LAMA3 LAMB2 LAMP1 LARGE1 LARP7 LARS1 LAT2 LBHD1 LDHA LDLR LECT2 LEMD2 LEO1 LEP LEPR LGALS8 LGR6 LHFPL6 LHX8 LIAS LIMK1 LIMK2 LIN28B LIN7A LIN7B LINS1 LIPF LITAF LMAN2L LMBRD2 LMLN LMO4 LMOD3 LMX1B LNPK LOC105371253 LOC107984365 LOC124900173 LOC124900868 LOC124901819 LOC124902215 LOC124903233 LOC124909484 LOXL1 LPP LRMDA LRP1 LRPPRC LRRC32 LRRC53 LRRK2 LRRTM4 LRWD1 LSAMP LTA LTA4H LTBP3 LTBR LTC4S LY75 MACIR MACROH2A1 MAD1L1 MADD MAF MAFA MAGED2 MAGEL2 MAML1 MAN1A2 MAN1B1 MAN2A2 MANEA MAOA MAOB MAP1B MAP2 MAP2K1 MAP2K5 MAP3K15 MAP3K20 MAPK1 MAPK3 MAPK8IP3 MAPKAPK3 MAPRE3 MAPT MARCHF7 MARS1 MAX MB MBD5 MBNL1 MBOAT7 MBP MBTPS1 MBTPS2 MC4R MCM9 MCPH1 MDC1 MDGA1 MDGA2 MDH1 MDH2 MECP2 MED12L MED13 MED19 MED20 MED23 MED25 MED27 MEF2A MEF2C MEIS1 MEIS2 MEN1 METTL16 METTL17 METTL23 METTL27 MFN2 MFSD1 MFSD6 MFSD8 MGRN1 MICB MICU1 MKRN3 MLF1 MLF2 MLLT10 MLN MLX MLXIPL MMAB MMEL1 MMP2 MMP7 MMP9 MMRN1 MN1 MNDA MNT MNX1 MOG MON1A MON1B MR1 MRM2 MROH2A MSMB MSRA MST1R MSX1 MT-CO1 MT2A MTA3 MTDH MTERF4 MTF2 MTHFR MTMR7 MTNR1A MTNR1B MTR MTRR MTUS2 MUC21 MUSK MVK MX1 MXD1 MXD4 MYD88 MYH9 MYL2 MYL3 MYO1C MYO1H MYO9A MYOD1 MYT1L NAA10 NAA20 NAA80 NAALADL2 NAB2 NACC1 NADK NADK2 NAGLU NAGS NALCN NARS2 NAT8 NAV1 NAV2 NBEA NBEAL2 NCAM1 NCAPD2 NCDN NCF1 NCKAP5 NDFIP1 NDN NDP NDST1 NDUFA12 NDUFS3 NDUFS4 NEDD4L NEFH NEFL NEGR1 NEMF NEMP1 NES NEUROD1 NEUROD2 NEUROD6 NEUROG3 NEXMIF NF1 NF2 NFE2L2 NFIB NFIL3 NFIX NFKB1 NGF NGFR NGLY1 NHLRC1 NICN1 NIF3L1 NIPBL NKAIN2 NKX2-1 NKX2-5 NLGN1 NLGN4X NLRP4 NMT1 NODAL NOL4 NOL4L NONO NOP2 NOS1 NOS2 NOS3 NOTCH1 NOVA1 NPAP1 NPAS2 NPAS3 NPIPA2 NPIPA5 NPIPB8 NPPB NPSR1 NPY NPY2R NR1D1 NR1H4 NR1I2 NR1I3 NR3C1 NR3C2 NR4A2 NRARP NRIP3 NRXN1 NSD1 NSDHL NSUN2 NSUN3 NSUN4 NSUN5 NSUN6 NSUN7 NT5C1B NT5C2 NT5E NTAN1 NTF3 NTF4 NTNG1 NTNG2 NTRK1 NTRK2 NTRK3 NUCLEOLIN NUFIP1 NUP88 NXPH1 OAZ3 OCA2 ODC1 OGG1 OLFM4 OMP OPN4 OPRK1 OPRM1 OR11G2 OR4K17 OR4N5 OR5V1 OR9Q1 ORAI2 OTC OTX2 OXT P2RY11 P2RY2 P2RY6 P3H3 P4HTM PABPC4L PACRG PAFAH1B1 PALS1 PAM PAN2 PARK7 PARN PARP1 PATJ PAX4 PAX8 PBRM1 PC PCDH1 PCDH10 PCDH15 PCDH9 PCDHB11 PCDHB12 PCDHB13 PCDHB3 PCDHB4 PCDHB5 PCDHGA2 PCDHGA4 PCDHGA9 PCDHGB3 PCDHGB4 PCDHGB6 PCDHGC4 PCDHGC5 PCGF2 PCM1 PCMTD2 PCSK1 PCSK2 PDE10A PDE2A PDE4B PDE6B PDGFB PDGFRA PDIA3 PDLIM1 PDRG1 PDX1 PDXDC1 PDXK PDYN PER1 PER2 PER3 PFN1 PGAP1 PGAP3 PGC PGGHG PHB2 PHF14 PHF2 PHKA2 PHKG2 PHOX2B PIANP PICK1 PIGC PIGK PIGP PIGQ PIGT PIK3C2A PIK3CA PIK3CG PINK1 PITPNB PKD2L1 PKLR PLA2R1 PLAT PLCB4 PLCD3 PLCH1 PLCL1 PLCXD3 PLEK PLLP PLPP6 PMCH PML PNKP PNLIP PNMT PNPO PODXL POGZ POLG POLI POLR2A POLR2J POM121C POMC POMGNT2 POMT1 POMT2 PON1 POPDC1 POU2AF1 POU3F3 PPA2 PPARD PPARG PPARGC1A PPIA PPIG PPIP5K2 PPM1H PPOX PPP1R10 PPP1R15A PPP1R1B PPP3CA PPT1 PRDM15 PRDM9 PRDX1 PRICKLE2 PRICKLE4 PRIM1 PRIMA1 PRKAR1B PRKAR2A PRKDC PRKG1 PRKN PRKRIP1 PRL PRMT7 PRND PRNP PRODH PROKR2 PROSER1 PRP4K PRPF40A PRPF6 PRPF8 PRPH PRPS1 PRR12 PRR15L PRRT1 PRSS12 PRSS55 PRTG PSD4 PSEN1 PSEN2 PSMC3 PSMD12 PSMD9 PSORS1C1 PTCH1 PTGDS PTGR3 PTGS1 PTH1R PTMS PTPN23 PTPN4 PTPN6 PTPRD PTPRN PTPRN2 PTPRS PTS PUF60 PUM3 PURA PURG PUS7 PVALB PYGL PYY QARS1 QRICH1 QSOX2 R3HDM2 RAB11A RAB11FIP5 RAB1B RAB3A RAB4A RAB5A RAB6A RAB6C RAB7A RAB7B RAD21 RAI1 RANBP3 RAP1GAP2 RAPSN RARB RARRES1 RASA2 RASAL2 RASD2 RASGEF1A RASGEF1B RASGEF1C RASGRF2 RASGRP1 RB1 RBFOX1 RBFOX3 RBM14-RBM4 RBM4B RBM5 RBM6 RBSN RC3H2 RCAN1 RCC1L RELL2 RELT REN RERE RERGL RET RETN RETREG1 RETREG2 RETREG3 RFC2 RFX3 RFX8 RGS16 RGS19 RGS6 RHCG RHD RHOU RIC1 RIGI RIPK4 RLIM RNF122 RNF130 RNF2 RNMT RORB RPA1 RPL10A RPL4 RPS13 RPS15 RPS27A RPS6KA3 RPSA RREB1 RRN3 RSKR RSRC1 RTEL1 RTL1 RTN4 RTTN RUNX1 RUNX1T1 RUNX2 S100B SAFB SALL1 SAMD5 SARDH SARS1 SATB1 SATB2 SCAMP5 SCAPER SCD SCFD2 SCG2 SCGN SCN1B SCN2A SCN8A SCN9A SCRN2 SCT SCUBE2 SDHB SDK1 SEC11C SEC16B SEC31B SELE SELENON SEM1 SEMA3F SEPSECS SEPTIN9 SERPINA3 SERPINA6 SERPINA7 SERPINC1 SET SETD1A SETD1B SETD5 SETDB1 SFTA2 SFTPD SGCZ SGSH SGSM2 SH3BP2 SH3GL1 SH3GL3 SH3TC2 SHANK3 SHH SHROOM4 SIK1 SIM1 SIMC1 SIN3A SIRT1 SIX3 SKAP1 SKI SKIDA1 SLC10A1 SLC10A2 SLC11A1 SLC12A1 SLC12A2 SLC12A3 SLC12A5 SLC12A6 SLC13A3 SLC13A5 SLC15A2 SLC17A5 SLC18A2 SLC18A3 SLC1A2 SLC1A3 SLC22A5 SLC22A6 SLC25A1 SLC25A12 SLC25A13 SLC25A15 SLC25A2 SLC25A20 SLC25A22 SLC25A37 SLC25A39 SLC26A4 SLC27A6 SLC28A1 SLC28A2 SLC29A1 SLC29A2 SLC29A3 SLC29A4 SLC2A1 SLC2A13 SLC2A2 SLC2A3 SLC2A4RG SLC30A10 SLC30A8 SLC33A1 SLC34A1 SLC35B4 SLC35C1 SLC36A1 SLC39A8 SLC45A1 SLC4A2 SLC5A7 SLC6A1 SLC6A2 SLC6A3 SLC6A4 SLC6A5 SLC7A2 SLC9A6 SLC9A9 SLCO1A2 SLCO1B1 SLCO1B3 SLCO4A1 SLITRK1 SLPI SMAD5 SMARCA1 SMARCA5 SMARCB1 SMARCC2 SMARCE1 SMC1A SMC3 SMG6 SMIM32 SMO SMYD4 SNAP25 SNAPC5 SNCA SNCAIP SNCB SNRNP48 SNRPN SNX29 SOD1 SOD2 SORCS2 SORL1 SOX18 SOX2 SOX3 SP1 SP2 SPART SPDYE1 SPDYE10 SPDYE12 SPDYE13 SPDYE14 SPDYE15 SPDYE2 SPDYE8 SPDYE9 SPG11 SPI1 SPIB SPINK1 SPOCK1 SPOP SPP2 SPR SPRED1 SPRN SPSB2 SPTBN1 SPTLC1 SPTLC2 SQSTM1 SRCAP SRM SRPX2 SRR SSC4D SSR1 SSR2 SST SSTR1 SSTR2 SSTR5 ST3GAL1 ST3GAL3 STAG2 STAG3 STAR STAT1 STAT2 STAT3 STAT6 STAU1 STIL STK24 STK31 STK39 STMN2 STOML1 STOX1 STRIT1 STS STUB1 STX17 STX1A STX6 SUCLG1 SUFU SULT1A1 SUMF1 SUMO1 SUPT16H SVBP SYN3 SYNCRIP SYNDIG1L SYNGAP1 SYNJ1 SYP SYT1 SYT14 SYT2 TAC1 TACR1 TACR2 TACR3 TAF1 TAF11 TAF8 TAFA1 TANC1 TANC2 TAOK1 TAPBP TARDBP TAS2R38 TBC1D20 TBC1D21 TBC1D24 TBK1 TBL2 TBP TBPL1 TBR1 TBX1 TBX19 TBX20 TBX5 TCERG1 TCERG1L TCF12 TCF20 TCF4 TCF7L2 TCHH TDO2 TDP2 TDRD1 TEAD3 TECR TELO2 TENM2 TENM4 TENT4B TERF1 TERT TESK2 TET2 TEX15 TEX29 TF TFAP2A TFAP2B TFE3 TFRC TG TGFB1 TGFBI TGIF1 TGM2 TH THAP1 THBD THRA THRB TICAM1 TIMELESS TIPIN TLN2 TLR1 TLR2 TLR3 TLR4 TLR5 TLR6 TLR7 TLR9 TM9SF4 TMC5 TMED5 TMEM106B TMEM132E TMEM161B TMEM185A TMEM219 TMEM270 TMEM47 TMEM64 TMEM86B TMEM91 TMUB2 TNF TNFAIP3 TNFRSF10B TNFRSF1A TNFRSF6B TNFSF15 TNFSF4 TNIK TNNI3K TNPO3 TNRC6B TOMM6 TP53 TP73 TPH1 TPH2 TPM2 TPM3 TPPP3 TPRG1 TRA2A TRAF3 TRAF7 TRAIP TRAPPC4 TRAPPC9 TREM2 TRH TRIB3 TRIM50 TRIM73 TRIM74 TRIM8 TRIO TRIP12 TRMT1 TRMT112 TRPC3 TRPC7 TRPM3 TRPM6 TRPS1 TRPV4 TSC1 TSC2 TSC22D3 TSEN15 TSEN2 TSEN34 TSEN54 TSHB TSHR TSHZ1 TSPAN15 TSPO TSPYL1 TSR1 TTC36 TTC5 TTF2 TTI2 TTN TTR TUBB3 TUG1 TUNAR TUSC1 TUSC2 TUSC3 TUT1 TWIST1 TWNK TXN TXNDC9 TXNRD2 UBA7 UBE2E3 UBE2Z UBE3A UBE3B UBE4A UBR2 UBR5 UBR7 UBTF UCHL1 UCKL1 UCN UCP1 UCP2 UFSP2 UGT1A1 UGT1A10 UGT1A3 UGT1A4 UGT1A5 UGT1A6 UGT1A7 UGT1A8 UGT1A9 UHRF1 UNC5D UNC80 UNC93B1 UQCC5 UROD UROS USP4 USP40 USP49 USP7 VAC14 VAMP1 VAMP2 VARS2 VCAM1 VCP VDAC1 VEGFA VIP VMAC VPS13A VPS13B VPS13C VPS26A VPS35 VPS37A VPS37D VPS4A VPS51 VPS8 VRK2 VWC2 VWC2L WAC WARS1 WASF1 WASHC4 WBP1 WDFY3 WDR17 WDR25 WDR27 WDR4 WDR45 WDR6 WDR73 WDR81 WDR90 WDSUB1 WFS1 WNK1 WNK2 WNK3 WNK4 WNT8B WWOX XBP1 XK YAP1 YBX3 YJU2 YPEL4 YTHDF1 YWHAB YWHAG YWHAH YWHAQ YWHAZ YY1 ZBTB38 ZBTB7A ZBTB9 ZC3H14 ZDHHC13 ZDHHC17 ZDHHC21 ZEB2 ZFAND3 ZGPAT ZIC2 ZMIZ1 ZMYM2 ZMYND11 ZMYND8 ZNF236 ZNF292 ZNF365 ZNF384 ZNF385D ZNF395 ZNF407 ZNF506 ZNF524 ZNF536 ZNF544 ZNF580 ZNF585B ZNF616 ZNF628 ZNF71 ZNF76 ZNF784 ZNF787 ZNF804A ZNF804B ZNF841 ZNF865 ZNG1B ZNRF4 ZPBP ZWILCH ZWINT

Column: Table3.XLSX-Sheet1-Supplementary_Table_3
Caption: Click here for additional data file
Genes (134): ABCB1 ABL1 ACE ACHE ADA ADK ADORA1 ADORA2A ADRA1A ADRA1B ADRA1D ADRA2A ADRA2B ADRA2C AHCY AHR AKR1A1 AKT1 APP ARG1 BACE1 BRAF BRD4 CA2 CAMK2B CASP3 CCND1 CES1 CFTR CTSK CYP17A1 CYP19A1 CYP1A1 CYP1A2 CYP2C19 CYP2D6 CYP3A4 DRD1 DRD2 DRD3 DRD4 DRD5 DYRK1A ENPP2 ERBB2 ESR1 ESR2 F2 F3 FBP1 FEN1 FGF2 FLT1 FOLH1 FYN GABBR2 GABRA1 GABRB3 GABRG2 GAPDH GBA1 GLO1 GRM4 GRM5 GSK3B HDAC1 HIF1A HK1 HRAS HSP90AA1 HSPA5 HSPA8 HTR1A HTR1B HTR2A HTR2C HTR6 HTR7 JAK2 KIF11 KMO LGALS8 LRRK2 MAOA MAOB MAP2K1 MAPK1 MAPT MMP2 MMP7 MMP9 MTNR1A MTNR1B NFE2L2 NOS1 NOS2 NR1H4 NR3C1 NR3C2 NTRK1 OPRM1 PARP1 PDE4B PIK3CA PIK3CG PNMT PPARD PRKDC PSEN1 PSEN2 PTGS1 PTPRS PYGL RET SLC28A2 SLC29A1 SLC2A1 SLC6A2 SLC6A3 SLC6A4 STAT3 TACR1 TERT TGM2 TH THRA THRB TLR4 TLR9 TSPO TTR TUBB3 VCP VEGFA
